Paper: PMC4879048
Source: Rummagene, which extracts columns of genes from supplementary tables. Genes are given as human symbols even where the study used another organism, and not in the table's order.

Column: v1.xml-Table_2-Specificity
Genes (9): CD27, CD4, CD44, CD69, CD8A, CTLA4, IL7R, KLRG1, SELL
